Source: Rummagene, which extracts columns of genes from supplementary tables. Genes are given as human symbols even where the study used another organism, and not in the table's order.

Genes (221): POU5F1 KLF11 NOTCH4 SLC35D1 PGAP3 VMP1 TMEM258 BCL2L15 ERAP2 LNPEP STARD3 HLA-DQB1 ICAM3 STAT4 HEATR3 IRF1 HLA-DQB2 XRRA1 BBS9 SPNS1 CRELD2 ACSL6 DDAH2 PUS10 AMT LRRC25 ORMDL3 ARFRP1 SULT1A2 RMI2 VAMP3 THBS3 GSDMB CREM ADAM15 ICAM1 MIER1 ATP6V1G2 AIM2 GPR25 SEC16A LIME1 IFITM1 BRD7 ANKRD65 PGS1 INPP5E IZUMO1 TAS1R3 PBX2 SMIM19 LTBR CERS5 IPMK NCKIPSD TAP1 SERPINA1 HLA-DQA2 CAMP TXK ZBTB38 LY6G5C EIF3C PRRC2A GMEB2 C4A RPS6KA2 SEMA4A MTMR3 ADCY3 IL18RAP MED24 RFTN2 MFN1 FKBPL CCDC122 BABAM2 IHO1 CENPO TXNDC12 ATG16L1 CLN3 RPL9 PLCL1 ETS1 HELZ2 CARD6 ETS2 SGF29 DNLZ IFNGR1 POFUT4 SLC22A5 ZPBP2 HSBP1L1 KCNJ15 TDRD10 ARIH2 GPR183 MICA FUT2 ZBTB12 ABHD17C SLC20A2 VEGFB PRDX5 NTN5 LRRC37A2 NDST2 ZNF568 BATF3 ZDHHC19 LIMA1 IL4 SEMA3F RNF123 PSMB9 GPX1 CLIC1 MRPL20 UBE2L3 KRI1 PGPEP1 UQCRC1 STAT5B NDFIP1 BCL3 HINT1 RBM6 RAPGEF6 SNAPC4 LSM14A TLR5 CPEB4 IP6K2 CARD9 ICOSLG RFT1 EML2 IL12RB2 DOCK7 FDPS ATP9A GBA1 UBA7 ZNF585A MICB POLR2E SLC26A6 HEBP1 FLOT1 MUC1 MST1 SIAH2 CISD1 PSORS1C2 RNASET2 GSDMA CSF2 CCDC116 ICAM5 CCHCR1 MARK3 APOBR RPS6KB1 RPSA IER3 SPOCK2 PIM1 WDR6 ADCY7 FADS2 SYT11 SBNO2 TIMD4 PTGER4 HLA-DOA SMAD3 AP4B1 TRAF3IP3 TUFM TCF19 HLA-C NCR3 TAP2 QRICH1 NCF4 BPI NOD2 IL27 CDC42SE2 CCDC71 SKIC2 KANSL1 SOCS3 LRRK1 HLA-B PDGFB C2 TNFSF15 UTP25 HLA-DOB STMN3 SULT1A1 ADO SH2B1 WNT3 FLRT1 ENTR1 LY6G5B KIF21B PARK7 MTX1 TNFSF10 CD244 PSMB8 PGGT1B SLC22A4 NAAA TMEM89 RPS18
Column: Data_Sheet_1.CSV--Gene_Symbol; Data_Sheet_2.CSV--Gene_Symbol
Caption: CDgenes (adjusted p = 2.44 × 10-13). Evidence of 235 CDgenes was provided in **Supplementary Tables S1**  Binary table for 1,688 Crohn’s Disease related genes collected from five evidence. We collected this data based on the criteria from Table 1  Click here for additional data file

Genes (6): NOD2 NCKIPSD SPNS1 DOCK7 WDR6 FLOT1
Column: Data_Sheet_3.CSV--Gene_Symbol; Data_Sheet_4.CSV--Gene_Symbol
Caption: COP9 signalosome (CSN) (53 genes in this term from ClueGO annotation, Figure 5B and **Supplementary Tables S3**)  Binary table for seven genes shared by COP9 signalosome and Crohn’s Disease consensus genes from five evidence  Click here for additional data file

Paper: PMC6467075
